Paper: PMC8806569
Gene lists read by software from the paper's tables and supplementary files (Rummagene). Names were converted to human gene symbols, whatever the organism studied; row order is not kept.

Column: KBIE_12_1964889.nxml--Gene_name
Caption: diagram (Figure 1c), and a KEGG functional annotation was performed based on the DEGs (**Table 2**)  A KEGG functional annotation for the differentially expressed genes from GSE101728 and GSE138178CDCA3EGR1PRSS3SESN3GNMTSSC5DCAMK4
Genes (7): EGR1, SESN3, CAMK4, CDCA3, GNMT, PRSS3, SSC5D
